Source: Rummagene, which extracts columns of genes from supplementary tables. Genes are given as human symbols even where the study used another organism, and not in the table's order.

Genes (6): BAX, SOD3, SOD2, SOD1, BCL2, IL18
Column: fcvm-10-1182628.pdf-3-Gene

Paper: PMC10353053
